Paper: PMC3696068
Gene lists read by software from the paper's tables and supplementary files (Rummagene). Names were converted to human gene symbols, whatever the organism studied; row order is not kept.

Column: pone.0066278.s004.docx-0-Gene
Caption: results confirmed that the relative RNA expression levels were consistent with the microarray data (**Table S1**)  Validation of selected androgen-regulated genes by quantitative PCR. Results strongly correlated at both treatment by R1881 for 3 h (r coefficient = 0.977; p = 0.0001) and for 24 h (r coefficient = 0.958; p = 0.0001). Relative expression was expressed as fold over the reference group (absence of R1881 treatment). Fc: fold change; SD: standard deviation.(DOCX)  Click here for additional data file
Genes (12): FST, ADAMTS1, SCNN1G, IL7R, CDK5R1, RHOB, SERPINB2, MME, TFPI2, PAX9, PRDM1, NDRG1
